Source: Rummagene, which extracts columns of genes from supplementary tables. Genes are given as human symbols even where the study used another organism, and not in the table's order.

Genes (213): ABCA13, ABCC4, ACADVL, ACSBG1, ACSS3, ACVR2A, ADAMTS1, ADD3, ADPRM, AMPH, ANKRD13B, ARAP2, ARHGAP18, ARHGAP23, ATOH8, ATP6V0E2, ATXN7L2, C1QL2, CA2, CACNB3, CALB1, CAPS2, CCNO, CCSAP, CDH20, CDK5R1, CELSR3, CHRM4, COBL, COL1A1, COL1A2, COL22A1, COL24A1, COL5A1, COL5A3, CORIN, CPS1, CPT2, CSMD1, CYSTM1, DACT3, DCDC1, DCT, DDN, DECR1, DISP3, DLX1, DLX2, DLX5, DLX6, DMRTA2, DPF1, DRC9, DRD2, DTX1, DUSP16, DYNC2I2, ECI2, EDNRB, EEPD1, EGR4, EPAS1, EPHA5, EXT1, FABP5, FAH, FAM171B, FAM43A, FAM76A, FAM76B, FBN1, FBXO36, FEZ2, FEZF1, FGF19, FMNL2, FOXD1, FOXG1, FOXN3, FREM1, GCSH, GM2A, GMPR, GNG12, GNG7, GPC1, GPR149, GPR37, GRIN2D, HADHB, HAT1, HIBADH, HS1BP3, HSD17B4, HTR7, IDE, IFI44, IFIT1, IGSF11, IGSF21, IPO4, IQCH, IQGAP2, ITGA6, KCNA6, LAMC2, LDHA, LHX2, LHX9, LMO7, LRP1B, LRRC37A, LRRC37A2, LRRC8B, LYN, MAB21L2, MADCAM1, MAP1LC3C, MAP3K6, MCCC2, METRN, MGST1, MIF4GD, MLC1, MMP2, MMRN1, MOB3B, MT3, MYLK, MYO10, MYO5C, NDST3, NEBL, NFIB, NPAS2, NQO1, OLFML3, OTX2, PACSIN2, PARM1, PCDH9, PCDHB11, PDLIM5, PDYN, PDZD7, PIPOX, PKHD1, PLEKHA4, PLTP, POU6F2, PRDM12, PRIM1, PRKCA, PSAT1, QTGAL, RASGRP1, RBM47, RNPEP, RPRML, RSPH1, RYBP, S100B, SALL1, SALL3, SASH1, SBK1, SEMA3D, SEMA6A, SEMA7A, SERINC2, SERTAD4, SHANK1, SHMT1, SLC12A7, SLC15A2, SLC18A1, SLC25A4, SLC4A2, SLC66A3, SLCO5A1, SLITRK6, SNTG1, SOX1, SOX21, SPHKAP, SQSTM1, SSR2, ST6GALNAC3, SYT4, SYT6, TBL2, TCF20, TCTN3, TFAP2A, TGFBI, TJP3, TMEM51, TOM1L1, TP73, TREX1, TRIM46, TRIM9, TSPAN11, TTR, TXN, VAX1, WDTC1, WFS1, ZC3H12C, ZIC4, ZMYND10, ZNF281, ZNF587
Column: 41398_2018_228_MOESM3_ESM.xlsx-a_DESeq2-Unnamed_5
Caption: Data Set 1

Genes (47): ADAMTS1, ADD3, ADM5, ARHGAP25, COL16A1, COL1A2, COL8A1, DCT, DDIT4L, DRD2, DZIP1L, ENTPD1, ERV3-1, FAXDC2, FBN1, FOXG1, GPR149, GPR37, GXYLT2, H2AC14, HAT1, KCNIP3, LRP1B, MMP2, MNS1, MPC1, MST1, MYO5C, NR2F1, OBSL1, OLFML3, PARM1, PCDHB12, PCDHB9, PCDHGB4, PIP5K1B, POU6F2, SEMA3F, SLC15A2, SLC25A20, SPHKAP, SPINK5, SPN, SPOCK2, WFDC1, ZNF506, ZNF589
Column: 41398_2018_228_MOESM3_ESM.xlsx-a_DESeq2-Unnamed_6
Caption: Data Set 1

Genes (17): CHRM4, CSMD1, DRD2, GFOD2, HSPA9, LRRIQ3, MED19, NAGA, NUTF2, PCDHA5, PPP2R3A, PRKD1, PTN, RCN3, TAC3, TCF20, ZFYVE21
Column: 41398_2018_228_MOESM3_ESM.xlsx-a_DESeq2-Unnamed_7
Caption: Data Set 1

Genes (19): ADM5, AIG1, CHRM4, CSMD1, DRD2, EPN2, FOXG1, GFOD2, HSPA9, MED19, NAGA, NUTF2, PPP2R3A, PRKD1, PTN, SFXN5, TCF20, ZBTB37, ZFYVE21
Column: 41398_2018_228_MOESM3_ESM.xlsx-a_DESeq2-Unnamed_8
Caption: Data Set 1

Genes (108): ABCA13, ABTB2, ACADVL, ANK2, ANKDD1A, APP, ATP1A2, AXIN2, C6orf118, CAST, CASTOR1, CCDC88A, CDS1, CELF2, CEP57, CFAP45, CHCHD5, CLYBL, COL3A1, COL5A3, COX16, CTNNA1, CTSC, DDOST, DHRS11, DIPK2A, DLL1, DOCK1, DRC9, DSE, DTNA, DUSP16, DUSP6, ECI2, EPS8, ESYT1, FAM234A, FLVCR2, FN1, GOLM1, GRIN3A, GULP1, HPCA, HYDIN, IFT22, INO80B, ITPR1, KCNN1, LMO7, LRBA, LRRC1, LRRC37A2, LRRIQ1, LRRTM4, MIF4GD, MINDY4, MT3, MYLK, MYO10, MYO1B, NDRG2, NEBL, NELL2, NIN, NME1, NOL4, NTRK3, PACSIN2, PAX6, PBXIP1, PDIA4, PDLIM5, PDZD7, PIPOX, PKM, PLD6, PLEKHA6, PPA1, PPCS, RAB34, RALGAPA2, RASGRP1, RCN1, RFX2, RPN2, SAXO6, SCD5, SDK2, SEMA3D, SERF2, SERINC2, SESN3, SHROOM3, SHTN1, SLC12A7, SLC8A1, SPECC1, SPTBN4, SQSTM1, TBC1D5, TCN2, TMEM54, TRIB3, TRIM9, TSPAN11, TTBK1, ZIC4, ZNF71
Column: 41398_2018_228_MOESM3_ESM.xlsx-b_DEXSeq_p_0_1-Unnamed_7
Caption: Data Set 1

Genes (21): APBB2, CERS5, COL6A2, COL8A1, COXFA4L2, CRIP1, DCHS2, FAXDC2, GXYLT2, HLA-B, INMT, MAPK15, NOL3, OSBPL9, PDIA2, PLD6, SGO1, SPINK5, SPOCK2, VEPH1, ZNF506
Column: 41398_2018_228_MOESM3_ESM.xlsx-b_DEXSeq_p_0_1-Unnamed_8
Caption: Data Set 1

Genes (16): ARL6IP4, ATP5MK, CENPT, CHRNA3, COA8, COXFA4L2, CTNNA1, ESRP2, FXR1, GLT8D1, HAPLN4, HSPE1, MYO1A, TBC1D5, TLE3, TOM1L2
Column: 41398_2018_228_MOESM3_ESM.xlsx-b_DEXSeq_p_0_1-Unnamed_9
Caption: Data Set 1

Genes (18): ARL14EP, ARL6IP4, CENPT, CHRNA3, COXFA4L2, DOP1A, FXR1, HAPLN4, HSPE1, HYDIN, PDE4B, PGM3, PLPP5, RALGAPA2, SIPA1, TBC1D5, TLE3, TOM1L2
Column: 41398_2018_228_MOESM3_ESM.xlsx-b_DEXSeq_p_0_1-Unnamed_10
Caption: Data Set 1

Genes (9): APP, CTNND2, CYFIP1, DLG2, DVL1, EPS8, GRIA4, MPDZ, MYO6
Column: 41398_2018_228_MOESM3_ESM.xlsx-b_DEXSeq_p_0_1-Unnamed_11
Caption: Data Set 1

Genes (44): ABCD2, AIFM3, ALDH1L1, AQP4, ATP13A4, BMPR1B, CBS, CCDC80, CHRDL1, CTH, DBX2, EGFR, ENTPD2, FGFR3, FZD10, GDPD2, GLI1, GLI2, GLI3, GRHL1, GRM3, HES5, HGF, ITGA7, ITIH3, KCNN3, LRIG1, MLC1, NWD1, OTX1, PAQR6, PAX6, PHKG1, PLA2G3, PLCD4, PPP1R3C, PTX3, RFX4, SLC14A1, SLC30A10, SLC4A4, SLC6A11, SOX9, TNC
Column: 41398_2018_228_MOESM3_ESM.xlsx-c_mouse_markers-Unnamed_1
Caption: Data Set 1

Genes (33): BCL11A, BHLHE22, CACNA2D2, CELF4, CELF6, CLSTN2, DLX1, DLX2, DLX5, DPYSL5, EBF3, ECEL1, GDF5, GRM2, ISLR2, LHX5, LHX6, MAB21L1, MRAP2, NHLH2, NPAS4, NPPC, NPY, NXPH4, RELN, ROBO2, SLC17A6, SLC32A1, SST, STMN2, TBR1, TMEM130, VGF
Column: 41398_2018_228_MOESM3_ESM.xlsx-c_mouse_markers-Unnamed_8
Caption: Data Set 1

Genes (24): ALDH1L1, AQP4, ATP13A4, BMPR1B, C16orf89, CBS, CHRDL1, CTH, CYBRD1, FGFR3, GLI3, GLIS3, HGF, ITGA7, ITGB4, NWD1, PAQR6, PPP1R3C, RNF43, SLC14A1, SLC30A10, SLC4A4, SORCS2, TRIM66
Column: 41398_2018_228_MOESM3_ESM.xlsx-d_human_markers-Unnamed_1
Caption: Data Set 1

Genes (27): ARMH4, BCL11A, CDO1, CNTN4, COBL, DCN, DLX1, DLX2, DLX5, DLX6, DPYSL5, EGFR, ELAPOR1, GLRA2, GRIA3, KCNK1, LNX1, LRRTM3, NELL1, NFASC, NXPH1, PNOC, RELN, SLC10A4, SLITRK1, SST, TMEM130
Column: 41398_2018_228_MOESM3_ESM.xlsx-d_human_markers-Unnamed_8
Caption: Data Set 1

Paper: PMC6127284
